Paper: PMC11385068
Gene lists read by software from the paper's tables and supplementary files (Rummagene). Names were converted to human gene symbols, whatever the organism studied; row order is not kept.

Column: main.nxml-Table_2-RNA_target
Genes (6): CLDN1 GAPDH JAM2 MUC2 OCLN TJP1

Column: main.nxml-Table_7-Item
Genes (6): CLDN1 JAM2 MUC2 OCLN PC TJP1
